Paper: PMC11466805
Source: Rummagene, which extracts columns of genes from supplementary tables. Genes are given as human symbols even where the study used another organism, and not in the table's order.

Column: Table1.xlsx-Supplementary_Table_S13-Table_S12_SNPs_mapped_genes_using_FUMA_SNP2GENE_tool
Genes (149): ABHD12B ACTR6 ACYP2 ADAMTS14 AKAP6 ANKS1B ANO6 ATP6V0A1 BAG3 BCO1 BECN1 BLTP3B BPI C19orf84 CA11 CACFD1 CARD8 CAVIN1 CCNJL CCR10 CD1A CHAC2 CLCN6 CNOT12 CNP CNTNAP1 CNTNAP2 COASY COL9A3 CSMD1 CTSG CXADR DBN1 DBP DDX59 DEPDC4 DHX58 DPP6 EEPD1 EIF2B5 EPHB3 ERLEC1 EZH1 FAH FAM187B FCRL3 FHOD3 FXYD5 FXYD7 GADD45B GBGT1 GHDC GINM1 GKN2 GLT1D1 GNG7 GPR75-ASB3 GRAMD1A HAMP HBQ1 HCRT HPN HSD17B1 ITM2C JUP KCNH4 KIAA1328 KIAA2013 KIRREL1 LMF1 LSR MAGEF1 MCMBP MED19 MED22 MFN2 MINDY3 MLX MMP9 MSRA MTAP MTHFR NAGLU NGEF NPIPB4 NRGN NT5C3B NTN5 NTSR1 NUP43 OR52N1 OR52N5 OR5AK2 PARP4 PCMT1 PLA2G4C PLEKHH3 PLOD1 POLR3E PRKG1 PSMC3IP PSME4 PTPN7 PTTG1 PYGL RASIP1 RETREG3 RNPEP ROBO1 RPL18 RWDD3 SACK1E SCN1B SCYL2 SDR42E2 SEC23IP SERPING1 SGPL1 SIAE SIGLEC10 SIGLEC14 SIGLEC8 SLC17A8 SLC35G5 SMOX SNRPN SOX7 SOX8 SPA17 SPACA4 SPHK2 SPTBN1 STAT3 STAT5A SURF1 TMEM132D TRIM5 TUBG1 TUBG2 ULBP1 ULBP2 USF2 VPS8 VWA3A ZBED8 ZC3H12D ZDHHC5 ZNF281 ZNF385C

Column: Table1.xlsx-Supplementary_Table_S13-Unnamed_1
Genes (148): ABHD12B ACTR6 ACYP2 ADAMTS14 AKAP6 ANKS1B ANO6 ATP6V0A1 BAG3 BCO1 BECN1 BLTP3B BPI C19orf84 CA11 CACFD1 CARD8 CAVIN1 CCNJL CCR10 CD1A CHAC2 CLCN6 CNOT12 CNP CNTNAP1 CNTNAP2 COASY COL9A3 CSMD1 CTSG CXADR DBN1 DBP DDX59 DEPDC4 DHX58 DPP6 EEPD1 EIF2B5 EPHB3 ERLEC1 EZH1 FAH FAM187B FCRL3 FHOD3 FXYD5 FXYD7 GADD45B GBGT1 GHDC GINM1 GKN2 GLT1D1 GNG7 GRAMD1A HAMP HBQ1 HCRT HPN HSD17B1 ITM2C JUP KCNH4 KIAA1328 KIAA2013 KIRREL1 LMF1 LSR MAGEF1 MCMBP MED19 MED22 MFN2 MINDY3 MLX MMP9 MSRA MTAP MTHFR NAGLU NGEF NPIPB4 NRGN NT5C3B NTN5 NTSR1 NUP43 OR52N1 OR52N5 OR5AK2 PARP4 PCMT1 PLA2G4C PLEKHH3 PLOD1 POLR3E PRKG1 PSMC3IP PSME4 PTPN7 PTTG1 PYGL RASIP1 RETREG3 RNPEP ROBO1 RPL18 RWDD3 SACK1E SCN1B SCYL2 SDR42E2 SEC23IP SERPING1 SGPL1 SIAE SIGLEC10 SIGLEC14 SIGLEC8 SLC17A8 SLC35G5 SMOX SNRPN SOX7 SOX8 SPA17 SPACA4 SPHK2 SPTBN1 STAT3 STAT5A SURF1 TMEM132D TRIM5 TUBG1 TUBG2 ULBP1 ULBP2 USF2 VPS8 VWA3A ZBED8 ZC3H12D ZDHHC5 ZNF281 ZNF385C
